Paper: PMC11929800 (part 2 of 5)
Gene lists read by software from the paper's tables and supplementary files (Rummagene). Names were converted to human gene symbols, whatever the organism studied; row order is not kept.

Column: 41467_2025_58159_MOESM6_ESM.xlsx-Sheet1-Unnamed_5
Genes (1730): A3GALT2, A4GNT, ABCA8, ABCC3, ABCG1, ABCG2, ABHD10, ABI1, ABI2, ACAD9, ACADL, ACAN, ACE, ACOT11, ACP4, ACSL1, ACSL3, ACTG2, ACTL9, ACTR2, ACVR1, ADA, ADA2, ADAD1, ADAM23, ADAM33, ADAMTS12, ADAMTS14, ADAMTS17, ADAMTS2, ADAMTS20, ADAMTS6, ADAMTS7, ADARB1, ADARB2, ADCY4, ADCY7, ADCY8, ADCY9, ADD1, ADD2, ADGRA1, ADGRA2, ADGRB1, ADGRB3, ADGRD1, ADGRF3, ADGRG6, ADGRL3, ADNP, ADNP2, ADORA3, ADPRHL1, ADRB1, AEBP2, AFG2A, AGAP1, AGAP3, AGAP5, AGBL3, AGFG1, AGPAT4, AGTPBP1, AHCTF1, AHNAK2, AHRR, AHSP, AIRE, AJM1, AKAP13, AKAP6, AKAP7, AKNA, ALCAM, ALDH1B1, ALDH3A1, ALG10, AMPD3, ANAPC10, ANGPTL2, ANGPTL5, ANGPTL6, ANK1, ANKFN1, ANKRD11, ANKRD13D, ANKRD26, ANKRD30BL, ANKRD45, ANKRD46, ANKRD60, ANKRD9, ANKS1B, ANO4, ANO8, ANXA1, AP1M1, AP2A1, AP3B1, AP3D1, APBA1, APBB2, APC, APELA, APOBEC1, AQP12A, AQP2, AQP3, ARHGAP12, ARHGAP20, ARHGAP21, ARHGAP22, ARHGAP32, ARHGAP39, ARHGEF17, ARID1B, ARID5A, ARL4AP5, ARL4C, ARMH3, ARRDC1, ARSK, ASB13, ASCC1, ASCL2, ASGR1, ASIC1, ASPG, ASS1, ASTN2, ASXL2, ATAD3A, ATF2, ATG10, ATP10A, ATP11A, ATP12A, ATP2A1, ATP2A3, ATP6V1E2, ATP9A, ATRNL1, ATXN1, AUTS2, AXIN2, B3GALT5, B3GNT3, B3GNT6, B3GNT7, B4GALNT4, B4GALT2, BABAM2, BACH1, BAG3, BANK1, BANP, BBS1, BBX, BCAM, BCAS4, BCL11B, BECN2, BEGAIN, BHLHA9, BICC1, BID, BIK, BLM, BLOC1S6, BNC2, BOK, BRD1, BRI3BP, BRSK2, BTBD16, BTBD17, BTBD2, BTG4, BTRC, C10orf53, C10orf62, C11orf58, C12orf60, C16orf95, C19orf12, C1QB, C1QTNF8, C1S, C1orf146, C1orf167, C2CD2L, C2CD4C, C8G, C8orf90, CA1, CA10, CA14, CA4, CA8, CAB39, CAB39L, CABLES1, CABP7, CACNA1A, CACNA1E, CACNA1S, CACNA2D3, CACNB2, CACNG4, CALCB, CALHM5, CALM2, CALR3, CAMK1, CAMK1D, CAMKMT, CAMTA1, CAPN9, CAPZB, CARHSP1, CARS2, CAST, CASZ1, CATSPERE, CBR4, CBX2, CBX3, CBY2, CC2D1A, CCDC110, CCDC12, CCDC42, CCDC47, CCDC50, CCDC61, CCDC88A, CCDC90B, CCNA1, CCNC, CCNE1, CCNG1, CCNG2, CCNJL, CCR7, CCSER1, CCSER2, CCZ1B, CD160, CD200, CD300E, CD300LG, CD3E, CD40, CD46, CD47, CD6, CD70, CD79A, CDC14A, CDC27, CDC37, CDC40, CDC42EP1, CDH10, CDH11, CDH12, CDH13, CDH4, CDKL2, CDKL4, CDYL, CEACAM5, CELA2A, CELSR1, CELSR2, CEMIP, CENPA, CENPE, CENPK, CEP104, CEP112, CEP162, CEP192, CEP290, CEP295NL, CEP350, CEP57L1, CERCAM, CES4A, CFAP276, CFAP44, CFAP74, CFAP77, CFAP91, CFAP92, CFAP97, CFAP97D2, CGB5, CHD6, CHMP1A, CHMP5, CHN1, CHRM1, CHST11, CHST15, CHST3, CHSY1, CIBAR2, CITED4, CKAP4, CLASP2, CLASRP, CLDN12, CLDN23, CLDN24, CLEC16A, CLEC2L, CLINT1, CLIP2, CLK4, CLPSL2, CLSTN2, CMTM3, CNBD1, CNGA1, CNGB1, CNOT10, CNOT9, CNPY1, CNTN1, CNTNAP2, CNTRL, COL11A1, COL22A1, COL4A1, COL4A2, COL9A2, COL9A3, COMMD2, COQ6, COQ8A, COTL1, COX10, CPAMD8, CPEB2, CPLANE1, CPN1, CPNE7, CPNE9, CPSF1, CPSF4, CPT1A, CPT1B, CR1, CRAMP1, CRB2, CREB3L3, CREBBP, CRHBP, CRMP1, CRPPA, CRTC1, CRTC3, CSF1, CSF1R, CSMD1, CSNK1D, CSPP1, CSRP1, CTBP2, CTNNA2, CTNNA3, CTNND1, CTSZ, CUEDC1, CUX1, CYB561, CYRIB, DAB2IP, DAO, DCAF12, DCAF13, DCAF4L2, DCAKD, DCC, DCHS2, DCK, DCPS, DCTD, DDX10, DDX23, DDX60, DEFB112, DENND4A, DEPDC1B, DEXI, DFFB, DGKD, DGKZ, DHRS2, DHRS3, DHX29, DIAPH3, DLC1, DLG2, DLGAP1, DLX5, DMAC1, DMBT1, DMRT3, DMTN, DNAAF5, DNAH10, DNAH11, DNAH14, DNAH2, DNAH5, DNAH7, DNAH9, DNAJB6, DNAJC24, DNAJC5B, DNAL4, DNASE1L2, DNM2, DNMT3A, DOCK1, DOK2, DOT1L, DPH1, DPP6, DPYSL5, DRC11, DRD1, DRD5, DSG3, DUS1L, DUSP11, DUSP29, DUSP4, DYNLRB1, DYRK1A, E2F7, EARS2, EBF4, ECHDC3, EDAR, EDARADD, EDEM2, EDEM3, EDIL3, EFCAB5, EFNB3, EGFL7, EIF3B, EIF4E2, EIF4G3, EIF5A, EMC1, EMID1, EPB41, EPB42, EPHA6, EPHA8, EPPK1, ERBB4, ERG, ERICH1, ERICH2, ERICH6, ERMP1, ERRFI1, ESRRB, ESYT2, ETFA, ETV5, EXD3, EXOC4, EXOC6B, EXOSC2, EYS, F11R, F13B, FADD, FAIM, FAM110B, FAM110C, FAM114A2, FAM131B, FAM135B, FAM169A, FAM170B, FAM171A1, FAM171B, FAM193A, FAM222A, FAM227B, FAM234A, FAM53A, FANCA, FANCC, FAR1, FARS2, FBLIM1, FBLN1, FBLN2, FBLN7, FBN3, FBRSL1, FBXL17, FBXL20, FBXL22, FBXL7, FBXW5, FDXR, FERMT3, FEZ1, FGD4, FGF3, FGF5, FGFR2, FGFR3, FHDC1, FHIT, FHL2, FIG4, FIGN, FKRP, FLNB, FLRT1, FLT4, FLVCR2, FMN2, FMNL2, FN3KRP, FNDC1, FNDC10, FNDC11, FOS, FOXJ3, FOXK1, FOXL2NB, FOXN3, FOXN4, FRMD3, FSHR, FSIP2, FUOM, FUT3, FYB1, FZD2, FZD7, FZD9, G6PC1, GAB2, GABRA2, GABRA5, GABRB1, GAD1, GAL, GALNT1, GALNT11, GALNT13, GALNT2, GALNT6, GALNTL5, GALP, GAREM1, GAS2L1, GAS6, GAS7, GASK1A, GASK1B, GBGT1, GCC1, GCM2, GDF11, GDPD3, GFI1, GFOD2, GFRA1, GFRA2, GGA3, GGT5, GIT1, GJA10, GJC2, GK5, GLCE, GLDN, GLG1, GLI4, GLMN, GLRA1, GLRX3, GLT1D1, GLYAT, GMDS, GNA11, GNA12, GNAQ, GNB2, GNG7, GNS, GOLGA3, GOLGA4, GOPC, GORASP2, GPATCH2, GPC2, GPD2, GPHN, GPIHBP1, GPM6A, GPR12, GPR137B, GPR158, GPR15LG, GPR18, GPR180, GPR25, GPX4, GRAMD1A, GRB10, GREP1, GRID2, GRIK4, GRIK5, GRK4, GRK5, GRK7, GRM5, GRWD1, GRXCR1, GSAP, GSDMA, GSG1L, GSG1L2, GSK3A, GSK3B, GSTP1, GTF2H1, GTF2H3, GTF2H5, GTF3C1, GUCY1A2, GUCY2D, GYS1, HAGH, HAPLN4, HAPSTR1, HAX1, HCLS1, HCN2, HCRTR2, HDAC7, HDLBP, HECTD3, HECW1, HECW2, HELLS, HELZ, HEMGN, HERC1, HEXD, HGF, HGSNAT, HHIPL1, HHLA1, HIGD2AP2, HIKESHI, HIPK2, HMCN1, HMGCS1, HNMT, HOMEZ, HOPX, HPSE2, HRH3, HS3ST2, HS3ST3A1, HS6ST1, HS6ST3, HSF1, HSPA12B, HTD2, IAH1, IBTK, ICA1L, IDH3A, IFITM10, IFITM5, IFNLR1, IFT140, IFT80, IGDCC4, IGF1R, IGFBP4, IKZF2, IL10, IL12RB2, IL17REL, IL20RB, ILDR1, ILDR2, IMPA2, IMPDH2, ING2, ING3, INHBB, INO80, INPP5D, INPP5K, INPPL1, INSR, INSYN2B, INTS15, INTS6, IQCJ-SCHIP1, IQSEC1, IRAK2, IRF2, ISG15, ISL2, ISOC2, IST1, ITGA2B, ITGAV, ITGBL1, ITPKB, ITPKC, ITSN1, JAZF1, JDP2, JPH3, JPT1, KANK1, KATNIP, KAZN, KCNA4, KCNA7, KCNAB1, KCNF1, KCNG2, KCNH1, KCNH2, KCNH3, KCNH5, KCNH7, KCNIP1, KCNJ11, KCNJ3, KCNMB2, KCNT1, KCTD15, KCTD6, KCTD7, KCTD8, KDM2B, KDM4B, KHDC1L, KHDRBS2, KIAA0040, KIAA0232, KIAA0319L, KIAA0825, KIAA1217, KIAA1671, KICS2, KIF12, KIF13B, KIF14, KIF17, KIF1A, KIF7, KIRREL3, KLF12, KLHL36, KLHL8, KMT2C, KNDC1, KRT8, KRTAP10-1, KSR1, KSR2, LAMC1, LAPTM5, LARGE1, LARGE2, LASP1, LATS2, LCORL, LEFTY1, LETM1, LGALS3BP, LHFPL2, LHFPL3, LHFPL7, LHX2, LIAT1, LIMK2, LINGO3, LITAFD, LLGL1, LMAN2L, LMBR1, LMF1, LMNA, LMO3, LMX1B, LNX2, LOXL2, LPIN1, LPIN3, LRCH3, LRIF1, LRIG1, LRP1B, LRP5, LRRC20, LRRC28, LRRC38, LRRC45, LRRC4C, LRRC63, LRRC7, LRRC75A, LRRIQ1, LRRK2, LRRTM3, LSM4, LTBR, LY6D, LY86, MACROD2, MAD1L1, MAFF, MAGEF1, MALRD1, MAN1C1, MAP2, MAP2K5, MAP3K10, MAP4K4, MAP7D1, MAPK14, MAPK8, MAPK8IP2, MAPRE1, MARCHF2, MARCHF3, MARCKSL1, MBD3, MBIP, MCCC1, MCF2L, MCM2, MCM5, MCRIP1, MDGA1, MDH2, MECOM, MED20, MED25, MEGF8, MEI1, MEIKIN, MEIS1, MELTF, MEOX2, METTL21C, METTL22, METTL2A, MFSD1, MGAT4C, MGAT4D, MIGA2, MIOX, MISO1, MLEC, MLST8, MLYCD, MMP13, MMP16, MMP21, MN1, MOV10, MOV10L1, MOXD1, MPL, MRGPRF, MROH1, MRPL1, MRPL11, MRPL28, MRPL40, MRPS18A, MRPS9, MRTFB, MS4A3, MS4A4A, MS4A4E, MSANTD3, MSI1, MSI2, MSMO1, MSRA, MSTN, MT4, MTERF4, MTIF2, MTPAP, MTRES1, MTREX, MTSS1, MUC13, MUC5B, MVB12B, MVK, MVP, MXD1, MXRA7, MXRA8, MYBPC1, MYBPC3, MYCBP2, MYH13, MYH9, MYL12BP2, MYL4, MYO15A, MYO18A, MYO18B, MYO1C, MYO9B, MYOZ1, MYRF, MYRIP, MYSM1, MYT1L, MZB1, NAA30, NACC2, NAMPT, NARS2, NAT10, NBAS, NBEA, NBL1, NCAM2, NCAPH, NCBP3, NCK2, NCKIPSD, NCLN, NCOA4, NDRG3, NDRG4, NDST4, NDUFAF2, NEBL, NECAB2, NECTIN4, NEDD9, NEGR1, NEK11, NEO1, NFAM1, NFAT5, NFATC2, NFATC3, NFIL3, NFXL1, NHLRC1, NIBAN3, NICOL1, NIFK, NIPAL3, NIPBL, NIPSNAP3A, NKX2-3, NKX2-4, NKX6-3, NLGN1, NLRC5, NLRP4, NMT1, NOL8, NOL9, NOSIP, NOVA1, NPAS2, NPAS3, NPRL3, NPTX2, NR2E3, NRBP2, NRDE2, NRXN3, NSD1, NSD2, NSUN3, NSUN4, NSUN7, NTAQ1, NTM, NUBPL, NUCB2, NUDCD3, NUDT14, NUFIP2, NUP210, NUP210L, NWD2, NXN, OAF, ODF4, OGDH, OGFOD3, OLFML2A, OLFML2B, OLR1, ONECUT3, OPCML, OPLAH, OPRD1, OPRM1, OR10AD1, OR2V2, OR7D2, ORAI2, ORC5, OSBPL2, OSBPL8, OSM, OSTF1, OSTM1, OTULIN, OVCH1, OVOL1, P2RX7, P2RY2, P4HB, PABPC1, PACRG, PADI2, PADI4, PAG1, PAK4, PALS2, PANX2, PAPLN, PAPPA2, PARD3, PARD6G, PARL, PARP1, PARP12, PAX8, PBX3, PC, PCBP3, PCDH9, PCID2, PCLO, PCNX1, PCSK6, PCTP, PDE10A, PDE1C, PDE3B, PDE4B, PDE4D, PDE6G, PDGFRL, PDLIM3, PDLIM7, PDZD2, PDZRN4, PEX7, PFKFB3, PFKP, PHF14, PHKB, PIEZO2, PIF1, PIGN, PIGV, PIK3R1, PIK3R5, PIP5K1A, PISD, PKD1L2, PLA2G4D, PLBD1, PLCB1, PLCB4, PLCE1, PLCG1, PLCG2, PLCH1, PLCH2, PLCL1, PLCXD3, PLD1, PLD2, PLD5, PLEC, PLEKHA7, PLEKHH3, PLEKHN1, PLEKHS1, PLLP, PLPP4, PLSCR1, PLXDC1, PLXDC2, PLXNA4, PM20D2, PMEPA1, PMS1, PNMA2, PNMA8B, PNPLA3, PNPLA5, POGLUT1, POGLUT3, POLA2, POLR2F, POLR3B, POU1F1, POU2AF2, PPARD, PPARGC1B, PPIAP40, PPIG, PPIH, PPIL1, PPL, PPM1J, PPM1L, PPOX, PPP1R12C, PPP1R14A, PPP1R14C, PPP2R2B, PPP2R2D, PPP2R3A, PPP2R5A, PPP3CA, PRAMEF20, PRDM9, PREP, PREX1, PRG2, PRIM2, PRKAG2, PRKAR1B, PRKCE, PRKCZ, PRKD1, PRKDC, PRKG1, PRKN, PRM3, PROX1, PROZ, PRR5, PRR5-ARHGAP8, PRRX1, PRSS56, PSCA, PSD3, PSD4, PSEN2, PSMD4, PSME3IP1, PTAFR, PTCH1, PTCH2, PTGER3, PTGES, PTGIS, PTGR1, PTH1R, PTK2B, PTN, PTPA, PTPN11, PTPN13, PTPN21, PTPN23, PTPRD, PTPRF, PTPRN, PTPRN2, PTPRS, PTRHD1, PXMP2, PYCR1, PYGO1, R3HDML, RAB23, RAB35, RAB39A, RAB3GAP1, RABGAP1, RAC2, RAD50, RAD51B, RAD9A, RADIL, RALGPS1, RAMP1, RAN, RANBP1, RANBP9, RAP1GAP2, RAPGEF4, RAPGEF6, RAPH1, RARRES1, RASAL3, RASD2, RASGEF1C, RASGRP1, RASSF3, RBBP8NL, RBFOX1, RBM19, RBM44, RCAN1, RCAN2, RCHY1, RCOR1, RCOR2, RECK, RERGL, REX1BD, REXO5, RFLNA, RFNG, RFX1, RGL3, RGS2, RGS7, RHBDF2, RHBDL3, RIMBP2, RIN3, RIOX1, RIPK2, RNASE13, RNASET2, RND1, RNF112, RNF113B, RNF115, RNF146, RNF213, ROBO1, ROBO2, ROCK2, ROPN1L, ROR2, RP1L1, RPAP2, RPF2, RPL26, RPL38, RPL39L, RPS10, RPS24, RPTOR, RRM2, RRP1B, RSU1, RTN1, RTN4RL1, RTRAF, RUNX1, RUNX1T1, RUNX2, RXYLT1, RYBP, RYR1, RYR2, SACK1F, SACM1L, SAMD4A, SAMM50, SBK1, SBK3, SCAF8, SCAPER, SCARB1, SCGB2A1, SCN4A, SCNN1G, SDC3, SDE2, SDHC, SDK1, SDK2, SDR42E2, SEC31A, SEC61G, SECISBP2L, SECTM1, SEMA3A, SEMA3G, SEMA5B, SEMA6C, SEPTIN5, SEPTIN9, SERP1, SERPINB9, SERTAD2, SESN1, SETBP1, SETD1A, SETD2, SFMBT2, SGF29, SGMS2, SGSM1, SH2B2, SH2D3C, SH3BP4, SH3GL1, SH3GLB1, SH3PXD2B, SH3RF1, SHANK2, SHANK3, SHB, SHH, SHKBP1, SHQ1, SIGLEC15, SIKE1, SIM2, SIPA1L3, SIX4, SLA, SLC12A2, SLC13A5, SLC14A2, SLC15A5, SLC17A5, SLC17A9, SLC22A12, SLC22A13, SLC22A23, SLC24A2, SLC25A1, SLC25A10, SLC25A27, SLC25A37, SLC25A46, SLC25A47, SLC26A2, SLC26A6, SLC29A3, SLC2A13, SLC2A5, SLC35E3, SLC35F3, SLC35F4, SLC38A2, SLC38A3, SLC39A11, SLC39A3, SLC41A2, SLC44A2, SLC49A3, SLC49A4, SLC52A3, SLC6A1, SLC6A13, SLC6A2, SLC6A5, SLC8B1, SLC9A3, SLCO3A1, SLCO6A1, SLIRP, SLIT2, SLMAP, SMAD3, SMARCA4, SMARCAD1, SMC3, SMCO4, SMIM20, SMIM28, SMIM33, SMIM45, SMNDC1, SMOC1, SMOC2, SNAI1, SNAP23, SNCG, SND1, SNN, SNRPB2, SNRPC, SNX14, SNX29, SNX8, SOCS6, SOD2, SOD3, SORCS1, SORCS2, SOX2, SOX5, SOX6, SOX7, SP9, SPACA9, SPAG7, SPAG9, SPATA12, SPATA13, SPECC1, SPECC1L, SPEF2, SPHKAP, SPINT2, SPIRE2, SPMAP2, SPOCK3, SPPL2B, SPRY1, SPSB4, SPTBN4, SQSTM1, SRBD1, SRC, SREBF1, SRP19, SRPRB, SRRM3, SS18, SSBP3, SSR1, SSTR4, ST14, ST3GAL2, STAB1, STAC3, STAM2, STARD7, STAT5A, STK11, STK24, STK33, STK35, STK40, STOML3, STOX2, STPG2, STRAP, STRN, SUGCT, SULF1, SUMO3, SUPT5H, SUSD3, SYN3, SYNE1, SYNE3, SYNJ2, SYT1, SYT10, SYTL1, TACC2, TAF2, TAF6L, TAF8, TAFA2, TAFA5, TAGLN2, TASOR, TBC1D12, TBC1D16, TBC1D2, TBC1D22A, TBC1D24, TBC1D5, TBCD, TBX1, TCAIM, TCEA1, TCERG1, TCF12, TCF15, TCF3, TCF4, TCF7L2, TDP1, TEAD1, TEKT1, TENT2, TENT5A, TET3, TEX264, TEX44, TFAP2C, TFCP2L1, TFDP1, TGDS, TGM7, THAP12, THEM6, THRB, THSD1, THSD7A, THSD7B, TIAM1, TICAM1, TIGD4, TIMM10B, TIMM44, TLL1, TLR3, TLR5, TM2D2, TMCC2, TMED7-TICAM2, TMEM108, TMEM132B, TMEM132C, TMEM143, TMEM14A, TMEM171, TMEM175, TMEM184B, TMEM185B, TMEM196, TMEM259, TMEM263, TMEM267, TMEM270, TMEM271, TMEM62, TMEM63A, TMEM71, TMEM74, TMPO, TMPPE, TMPRSS9, TMTC2, TMTC4, TMX2, TNFAIP3, TNFRSF10D, TNFRSF11A, TNFRSF19, TNFRSF1B, TNFRSF25, TNFSF11, TNFSF13B, TNIP1, TNRC18, TNRC6C, TOGARAM1, TOGARAM2, TOP1MT, TOX2, TP53RK, TPR, TPRG1, TPRN, TRABD2B, TRAF1, TRAM1L1, TRAPPC9, TRARG1, TRIM22, TRIM71, TRIO, TRIP11, TRMT10B, TRMT61B, TRPM2, TRPM4, TRPM5, TRPV1, TSG101, TSGA13, TSHZ3, TSKU, TSLP, TSNAXIP1, TSPAN12, TTC38, TTC7B, TTLL11, TTYH2, TULP1, TYK2, TYRO3, TYW1, TYW1B, TYW2, UBE2J2, UBE2QL1, UBE2U, UBIAD1, UBR3, UCK2, UGT8, ULK1, UNC13A, UNC13C, UNC5D, UNC93B1, UPK3A, URB2, UROC1, USP31, USP36, USP38, USP6NL, UTRN, VHL, VMA22, VPS13A, VPS13B, VPS13D, VPS37A, VPS45, VPS4A, VPS51, VPS54, VSX1, VTI1A, VWA1, VWF, WASF1, WASF2, WDPCP, WDR5, WDR72, WDR86, WDR88, WNT4, WNT7B, WRAP53, WRNIP1, WSCD1, WTIP, WWOX, XKR5, XKR6, XPO1, XPO4, XPO5, XPO6, XRN1, XXYLT1, XYLT1, YEATS2, YME1L1, YWHAB, ZAN, ZAR1, ZBED4, ZBTB17, ZBTB21, ZBTB43, ZBTB7C, ZC3H12A, ZC3H12C, ZC3H12D, ZC3H18, ZC3H4, ZC3H7B, ZC3HAV1L, ZCCHC14, ZDHHC1, ZDHHC14, ZFAND6, ZFHX3, ZFP69, ZFPM1, ZFPM2, ZFYVE28, ZHX2, ZMAT4, ZNF175, ZNF254, ZNF260, ZNF273, ZNF281, ZNF3, ZNF316, ZNF362, ZNF365, ZNF398, ZNF417, ZNF429, ZNF438, ZNF44, ZNF469, ZNF512B, ZNF516, ZNF527, ZNF536, ZNF541, ZNF557, ZNF609, ZNF638, ZNF644, ZNF670, ZNF691, ZNF722, ZNF76, ZNF768, ZNF787, ZNF814, ZNF831, ZNF835, ZNF853, ZNF883, ZNRF1, ZW10

Column: 41467_2025_58159_MOESM7_ESM.xlsx-Sheet1-Unnamed_1
Genes (58): ADAMTS14, ADAMTS17, ADCY9, AMBP, ASB13, C10orf62, CACNG4, CDC42EP4, CDK18, CENPO, CHST3, CHSY1, COL16A1, CTBP2, DOCK1, FLNB, FOXN4, GFRA2, GRK5, GTF3C1, IRF2, LAPTM5, LRRC15, MAL, MATN1, MMAB, MSI2, MYL10, NUAK2, NUP210, OTULIN, PALD1, PCNT, PPP4R1, PRMT7, PTPN23, RBFOX3, RGS3, RMI2, RNF213, RPS6KA2, RPTOR, SDK2, SLC29A3, SND1, SOX13, ST3GAL1, STEAP3, SUSD3, TBC1D14, TBC1D22A, TFF2, TMPRSS6, TOX2, TRAPPC10, TRRAP, UBR4, USP6NL

Column: 41467_2025_58159_MOESM8_ESM.xlsx-Sheet1-Unnamed_1
Genes (74): ADCY9, ADGRL1, ADPRHL1, AGAP1, ANKRD11, AP3D1, ARHGAP39, BAIAP2L2, BCR, BTBD17, CAPZB, CCDC88C, CDC42BPB, CDC42EP4, CENPO, CERK, CFAP74, CHST12, CIBAR2, CMIP, CRB2, CTBP2, DHX37, DIDO1, ELL, ELN, EP400, FOXK1, FOXN4, GATAD2A, GNG7, HDAC4, HSPG2, IFT140, KDM4B, KIRREL3, LRP5, MAPK8IP3, MED27, MEGF8, MINK1, MMAB, MVK, MYBPC3, MYO18A, NAT10, NTNG2, NUP210, OSBPL2, PAK4, PALD1, PCNT, PLIN4, PTPN23, PTPRS, QRFP, RHBDF2, RNF213, RPTOR, RTN4RL1, SCARB1, SCN4A, SIPA1L3, SLC8B1, SMARCA4, STK24, TNRC18, TNS3, UNK, WDR37, WDR45B, WIPI2, ZC3H18, ZCCHC14

Column: 41467_2025_58159_MOESM9_ESM.xlsx-Sheet1-Unnamed_1
Genes (77): ADAMTS14, ADCY9, ADGRA2, ANKRD11, AP2A1, AP3D1, ATP2A3, B3GNT7, BTBD16, BTBD17, CABP7, CACNG4, CAPZB, CELSR1, CEP295NL, CFAP74, CIBAR2, COL9A3, COTL1, CRAMP1, CRB2, CTBP2, CTSZ, DNMT3A, FBLN1, FUOM, GAL, GOLGA3, GRK5, HSF1, IFT140, KDM4B, LAPTM5, LETM1, LINGO3, LPIN3, LRP5, MBD3, MCRIP1, MLYCD, MVK, MYBPC3, MYH9, MYO18A, NAT10, NUP210, OGFOD3, OSBPL2, P4HB, PAK4, PC, PRR5, PTPRS, RHBDF2, SCARB1, SCN4A, SDC3, SETD1A, SH3BP4, SH3GL1, SLC25A47, SMARCA4, SNCG, SNX8, SSBP3, STK24, STK40, SYTL1, TBC1D24, TBCD, TMEM184B, TMEM185B, TNFRSF1B, TNRC18, VWF, ZC3H18, ZFHX3

Column: 41467_2025_58159_MOESM10_ESM.xlsx-Sheet1-Unnamed_5
Genes (62): ADAMTS17, ADCY9, AKNA, APOBEC3D, ASB13, AUTS2, BCAM, C10orf62, CD40, CDC42EP4, CDKN3, CELA2B, COL4A1, CORO2B, DHODH, ENTPD6, FBN3, FOXN4, GFRA2, GTF3C1, HIPK2, IPPK, IRF2, ITIH5, KIAA1671, LAPTM5, LIPC, LOXL2, LRRC15, LRRK1, MMAB, MTSS1, MYBPHL, MYL10, NIPA2, NR1I2, NUAK2, NUP210, OTULIN, PCNT, PEX14, PPARGC1B, PRELP, PRKDC, PRMT7, RBFOX3, RMI2, RNF213, RPS6KA2, SFSWAP, SH3PXD2B, SLC2A7, SP4, STX8, SUSD3, TBC1D14, TBC1D22A, TRRAP, USP6NL, ZC3H12A, ZDHHC14, ZHX2

Column: 41467_2025_58159_MOESM11_ESM.xlsx-Sheet1-Unnamed_5
Genes (77): ACP4, ADCY9, ADGRL1, ADPRHL1, ANKRD11, B3GNT7, BAIAP2L2, BICRA, BTBD17, CAPZB, CCDC57, CCDC88C, CD6, CDC42BPB, CDC42EP4, CFAP74, CHST12, CIBAR2, CLASRP, CMIP, COTL1, CRB2, DDX54, DHX30, DHX37, DNMT1, ELN, ENG, EVI5L, FGFR4, GATAD2A, GNG7, HSPG2, IFT140, KDM4B, LRP5, MEGF8, MINK1, MROH1, MYBPC3, MYH14, MYO18A, MYO9B, NAT10, PAK4, PALD1, PCNT, PCSK6, PLIN4, PTPN23, PTPRS, QRFP, RHBDF2, RMI2, RNF213, RPS6KA4, RTN4RL1, SCARB1, SCN4A, SIPA1L3, SLC8B1, SMARCA4, SNX8, SRP68, SUSD3, TJP3, TMEM120B, TNRC18, TNS3, TTYH2, TULP4, UNK, USP42, WDR45B, WIPI2, ZCCHC14, ZFR2

Column: 41467_2025_58159_MOESM12_ESM.xlsx-Sheet1-Unnamed_5
Genes (78): ABCG1, ADAMTS14, ADCY7, ADGRA2, ADPRHL1, ARHGEF17, ATP2A3, B3GNT7, BTBD16, BTBD17, CABP7, CAPZB, CD6, CFAP74, CHMP1A, CIBAR2, CLASRP, COTL1, CRB2, CTSZ, CUX1, DAB2IP, DNMT3A, FUT3, GFRA2, GREP1, GRK5, KCNH2, LAPTM5, LINGO3, LPIN3, LRP5, MBD3, MCM5, MSI2, MYBPC3, MYO15A, MYO18A, NOL9, OAF, OGFOD3, OPLAH, PAK4, POLR2F, PRR5, PRSS56, RADIL, RFX1, RHBDF2, SBK1, SCN4A, SETD1A, SH2B2, SLC13A5, SLC25A47, SLC29A3, SLC39A3, SLC8B1, SNCG, SNX29, SNX8, SRC, SSBP3, STAT5A, STK40, SYNJ2, TMEM184B, TMEM185B, TNFRSF1B, TNFRSF25, TNRC18, TOP1MT, TOX2, TTYH2, VWA1, VWF, XKR6, ZFHX3

Column: 41467_2025_58159_MOESM13_ESM.xlsx-Sheet1-Unnamed_5
Genes (62): ADAMTS14, ADCY9, AGAP1, AKNA, ANKRD30BL, ASB13, AUTS2, C10orf62, C16orf95, CELA2A, CHST3, CLK4, CNGB1, CTBP2, DFFB, DGKD, ECHDC3, FANCA, FBN3, FGFR2, FLNB, FOXN4, GALNT6, GFRA2, GNG7, GRK5, HIPK2, IRF2, KIAA1671, KIF17, MROH1, MSI2, MYO9B, NOSIP, NUP210, OGDH, OTULIN, PBX3, PDGFRL, PLXDC1, PPARGC1B, PRKAG2, PTPN23, RAP1GAP2, RNF112, RNF113B, RNF213, RP1L1, RPTOR, SH3PXD2B, SLC22A23, SND1, SNX29, SPINT2, SUSD3, TCF7L2, WDR86, ZDHHC14, ZFYVE28, ZHX2, ZNF541, ZNF76

Column: 41467_2025_58159_MOESM14_ESM.xlsx-Sheet1-Unnamed_5; 41467_2025_58159_MOESM15_ESM.xlsx-Sheet1-Unnamed_2
Genes (40): ACE, BCAM, BNIP3, CABLES1, CEP295NL, CKM, CLASRP, CYB561, ELL, ERN1, IDUA, INPP5D, ITGA2B, JPH3, MEIOSIN, MGMT, MROH1, MVK, MYBPC3, MYO15A, NCK2, NFAT5, NOTCH1, OPLAH, OTULIN, PLCG2, PLEC, RHPN2, RIN3, SEPTIN5, SLC51A, SLC8B1, SNX29, SQSTM1, TMEM132C, TNIP1, TTYH2, TULP4, ZAN, ZBTB46

Column: 41467_2025_58159_MOESM16_ESM.xlsx-Sheet1-Unnamed_2
Genes (6): BCAM, CKM, CLASRP, ELL, MEIOSIN, RHPN2
